Gene lists read by software from the paper's tables and supplementary files (Rummagene). Names were converted to human gene symbols, whatever the organism studied; row order is not kept.

Genes (223): AASDHPPT, AATF, ACIN1, ADSS2, AHSA1, ALB, ARHGEF17, ARMC6, ATXN10, BAZ1B, BMS1, BRD4, BTF3, BUD31, CBX3, CCT3, CCT5, CELF1, CHORDC1, CNBP, CNOT9, CPSF6, CSDE1, CSNK2B, CTNNBL1, CTR9, DBN1, DDX27, DDX39A, DDX47, DDX5, DDX52, DDX6, DHCR24, DNAJB1, DNAJC8, DRG1, DUT, DYNLL2, DYNLT1, EBNA1BP2, EDF1, EEF1A1, EFTUD2, EIF3A, EIF3B, EIF3D, EIF3I, EIF3K, EIF4A1, EIF4A3, EIF4E2, EIF5A, ELAC2, ELAVL1, ELP3, EXOSC10, FAU, FIP1L1, FTSJ3, G3BP1, GAR1, GATAD2A, GLRX3, GPX5, GTF2E2, GTF2I, GTF3C1, H2AC21, HAT1, HNRNPK, HSP90AA1, HSPA8, HSPA9, HSPH1, IK, ILKAP, IMP4, IPO4, ITPK1, KPNB1, LAMB1, MAGED2, MAPRE1, MAT2A, MBD3, MFAP1, MRPL17, MYBBP1A, NADK2, NCBP1, NCBP2, NFYC, NIFK, NOL10, NOP14, NSUN2, NUMA1, NUP98, PABPC4, PAPOLA, PAPSS1, PARN, PBRM1, PCBP1, PCBP2, PDHB, PHB1, PNKP, POLD2, POLR1C, POLR2A, POLR2B, POLR2E, PPP1R8, PPP2CA, PRPF19, PRPF6, PRPF8, PSME3, PSME3IP1, PSMG1, PUF60, RAN, RAVER1, RBM22, RBM39, RBM42, RNF20, RPL10A, RPL12, RPL13, RPL15, RPL18, RPL19, RPL21, RPL27, RPL27A, RPL28, RPL29, RPL3, RPL31, RPL34, RPL35A, RPL36, RPL6, RPL7, RPL7A, RPL7L1, RPLP0, RPLP1, RPLP2, RPS10, RPS11, RPS12, RPS13, RPS14, RPS15, RPS15A, RPS16, RPS18, RPS19, RPS2, RPS23, RPS24, RPS25, RPS26, RPS28, RPS3, RPS3A, RPS4X, RPS5, RPS6, RPS8, RPS9, RSL1D1, RSRC1, SAP18, SCD, SF3A1, SF3A2, SF3B1, SF3B2, SF3B3, SF3B4, SF3B6, SMARCE1, SMU1, SNRPD2, SNU13, SRP14, SRRT, SRSF10, SRSF9, SSBP1, STAG1, STRAP, SUB1, SYMPK, TAX1BP1, TCEA1, TCP1, TFIP11, THRAP3, TIMM13, TIMM8B, TOMM5, TSR1, U2AF2, UBAP2L, UBE2K, USP48, UTP25, VIRMA, WDR36, WDR46, WDR5, WTAP, XIRP1, XRCC6, YBX3, YTHDF2, ZC3H15
Column: mmc2.xlsx-ST1A_ProteinList-228genes-Unnamed_4
Caption: of genes quantified was 6404. All yellow and green plotted data are shown in **Table S1**  Table S1. Quantified gene list of the mRNA and protein expression in iPSCs/ESCs and HDFs, related to Figures 1B, 1C

Genes (7): AFP, AHSG, FANCD2, MYO1C, PRKAR1A, SHTN1, SUCLG2
Column: mmc2.xlsx-ST1B_ProteinList-8genes-Unnamed_4

Genes (10): ATP1A2, CACNA2D2, CACNG6, ERMP1, LRIG1, PRSS8, PTPRF, SEMA4D, SHROOM2, ZNF462
Column: mmc2.xlsx-ST1C_ProteinList-mRNA-10genes-Unnamed_4

Genes (56): ACO1, ACOX1, ADAM10, ADD1, AP3S1, ARL1, ATP6AP1, BLVRA, CDC50A, CNP, COPA, COPB1, COPB2, DAD1, DCTN3, DHRS7, DNAJC13, DOCK7, DPP9, DST, EIF2S1, ERLIN1, FYTTD1, GFPT1, GIPC1, HEXA, MTCH2, NAPA, NCSTN, NPLOC4, OAT, PACS1, PAK2, PIGK, PMVK, PPFIBP1, RAB1A, RAB1B, RAB21, RAP1GDS1, RIPK1, RNF213, RPS27L, SCFD2, SCPEP1, SCYL1, SH3GL1, SLC30A7, SNAP29, SPTBN1, STAT2, TMEM214, TWF2, TXLNA, WDR37, YPEL5
Column: mmc2.xlsx-ST1D_ProteinList-mRNA-56genes-Unnamed_4

Genes (168): AASDHPPT, AATF, ACIN1, AFP, AHSA1, AHSG, ANPEP, ARHGEF17, ARMC6, ATXN10, BAZ1B, BMS1, BRD4, BUD31, CBX3, CCT5, CELF1, CNOT9, CPSF6, CSNK2B, CTNNBL1, DBN1, DDX27, DDX39A, DDX5, DDX52, DDX6, DHCR24, DNAJB1, DNAJC8, DUT, DYNLL2, DYNLT1, EBNA1BP2, EDF1, EEF1A1, EIF3A, EIF3D, EIF3I, EIF3K, EIF4A1, EIF4A3, EIF4E2, ELAC2, ELAVL1, ELP3, EXOSC10, FANCD2, FAU, FIP1L1, FN1, G3BP1, GAR1, GATAD2A, GPX5, GTF2E2, GTF2I, GTF3C1, H2AC21, HAT1, HNRNPK, HSPA8, IK, ILKAP, IMP4, IPO4, ITPK1, LAMB1, LIN28A, LIN28B, LMNA, LMNB1, LMNB2, MAGED2, MAT2A, MBD3, MFAP1, MYO1C, NADK2, NANOG, NCBP2, NFYC, NIFK, NOL10, NOP14, NUMA1, PABPC4, PCBP2, PNKP, POLD2, POLR1C, POLR2A, POLR2E, POU5F1, PRPF19, PRPF8, PSME3, PUF60, RAVER1, RBM22, RBM39, RBM42, RPL10A, RPL13, RPL15, RPL19, RPL21, RPL27A, RPL28, RPL29, RPL34, RPL35A, RPL6, RPL7A, RPL7L1, RPLP0, RPLP2, RPS10, RPS11, RPS12, RPS13, RPS14, RPS18, RPS19, RPS2, RPS23, RPS28, RPS3A, RPS5, RPS6, RPS8, RSL1D1, RSRC1, SALL4, SAP18, SCD, SF3A2, SF3B1, SF3B2, SF3B3, SF3B4, SF3B6, SHTN1, SMARCE1, SMU1, SNRPD2, SNU13, SOX2, SRP14, SRRT, SRSF10, SRSF9, STAG1, SYMPK, TAX1BP1, TIMM13, TIMM8B, TSR1, U2AF2, USP48, UTP25, VIM, VIRMA, WDR36, WDR46, WTAP, XIRP1, XRCC6
Column: mmc6.xlsx-S5_siRNA_list-Unnamed_1
Caption: iPSC-1, -2, and HDF-2 (Figures 2A and 2B). We picked siRNAs to target 156 (**Table S5**)  Table S5. List of siRNA used for Figures 2 and S4

Genes (20): CELF1, DDX39A, EIF3A, EIF3D, EIF3I, EIF4A3, G3BP1, GAR1, HNRNPK, NADK2, NIFK, NOP14, SF3B6, SHTN1, SNU13, SRRT, SRSF10, SRSF9, UTP25, XRCC6
Column: mmc6.xlsx-S5_siRNA_list-Unnamed_2
Caption: iPSC-1, -2, and HDF-2 (Figures 2A and 2B). We picked siRNAs to target 156 (**Table S5**)  Table S5. List of siRNA used for Figures 2 and S4

Genes (156): AASDHPPT, AATF, ACIN1, AFP, AHSA1, AHSG, ARHGEF17, ARMC6, ATXN10, BAZ1B, BMS1, BRD4, BUD31, CBX3, CCT5, CELF1, CNOT9, CPSF6, CSNK2B, CTNNBL1, DBN1, DDX27, DDX39A, DDX5, DDX52, DDX6, DHCR24, DNAJB1, DNAJC8, DUT, DYNLL2, DYNLT1, EBNA1BP2, EDF1, EEF1A1, EIF3A, EIF3D, EIF3I, EIF3K, EIF4A1, EIF4A3, EIF4E2, ELAC2, ELAVL1, ELP3, EXOSC10, FANCD2, FAU, FIP1L1, G3BP1, GAR1, GATAD2A, GPX5, GTF2E2, GTF2I, GTF3C1, H2AC21, HAT1, HNRNPK, HSPA8, IK, ILKAP, IMP4, IPO4, ITPK1, LAMB1, MAGED2, MAT2A, MBD3, MFAP1, MYO1C, NADK2, NCBP2, NFYC, NIFK, NOL10, NOP14, NUMA1, PABPC4, PCBP2, PNKP, POLD2, POLR1C, POLR2A, POLR2E, PRPF19, PRPF8, PSME3, PUF60, RAVER1, RBM22, RBM39, RBM42, RPL10A, RPL13, RPL15, RPL19, RPL21, RPL27A, RPL28, RPL29, RPL34, RPL35A, RPL6, RPL7A, RPL7L1, RPLP0, RPLP2, RPS10, RPS11, RPS12, RPS13, RPS14, RPS18, RPS19, RPS2, RPS23, RPS28, RPS3A, RPS5, RPS6, RPS8, RSL1D1, RSRC1, SAP18, SCD, SF3A2, SF3B1, SF3B2, SF3B3, SF3B4, SF3B6, SHTN1, SMARCE1, SMU1, SNRPD2, SNU13, SRP14, SRRT, SRSF10, SRSF9, STAG1, SYMPK, TAX1BP1, TIMM13, TIMM8B, TSR1, U2AF2, USP48, UTP25, VIRMA, WDR36, WDR46, WTAP, XIRP1, XRCC6
Column: mmc7.xlsx-ST6_siRNAList-Unnamed_4; mmc7.xlsx-ST6_siRNAList-Unnamed_8
Caption: differentiation, but knockdown of any of the 156 uPRA genes did not induce differentiation (**Table S6**)  Table S6. Number of cells and percentage of immunoassayed proteins following siRNA treatment for 156 targeted genes, related to Figures 2 and S4B

Genes (28): ACSS2, ADH5, ADPGK, ALDH1B1, ALDH2, ALDH3A2, ALDH9A1, ALDOA, BPGM, DLAT, DLD, ENO1, ENO2, GALM, GAPDH, GPI, HK1, HK2, LDHA, LDHB, PCK2, PDHA1, PDHB, PFKP, PGK1, PGM1, PGM2, TPI1
Column: mmc4.xlsx-Table_S3A_corr_metabo-Table_S3A_Correlation_coefficients_between_mRNA_and_protein_ratios_for_core_metabolic_pathway-related_genes_Related_to_Figure_S3
Caption: factors among iPSCs, ESCs, and HDFs were 0.69 or higher (Figures 1D, S3 and **Table S3**)  Table S3. Correlation coefficients between mRNA and protein ratios, related to Figures 1D and S3

Genes (118): BMS1, BOP1, BRIX1, CMSS1, DIS3, EMG1, EXOSC2, EXOSC3, EXOSC4, EXOSC5, EXOSC7, EXOSC8, FAU, LAS1L, LRRC59, MRTO4, NIP7, NMD3, NSA2, RIOX1, RIOX2, RPF1, RPF2, RPL10A, RPL11, RPL12, RPL13, RPL13A, RPL14, RPL15, RPL17, RPL18, RPL18A, RPL19, RPL21, RPL22, RPL22L1, RPL23, RPL23A, RPL24, RPL26, RPL26L1, RPL27, RPL27A, RPL28, RPL29, RPL3, RPL30, RPL31, RPL32, RPL34, RPL35, RPL35A, RPL36, RPL36A, RPL36AL, RPL37A, RPL38, RPL4, RPL5, RPL6, RPL7, RPL7A, RPL7L1, RPL8, RPLP0, RPLP1, RPLP2, RPS10, RPS11, RPS12, RPS13, RPS14, RPS15, RPS15A, RPS16, RPS17, RPS18, RPS19, RPS19BP1, RPS2, RPS20, RPS21, RPS23, RPS24, RPS25, RPS26, RPS27, RPS27A, RPS27L, RPS28, RPS29, RPS3, RPS3A, RPS4X, RPS5, RPS6, RPS6KA1, RPS6KA3, RPS7, RPS8, RPS9, RRBP1, RRP1, RRP15, RRP1B, RRP36, RRP7A, RRP8, RRS1, RSL1D1, RSL24D1, SBDS, TSR3, UBA52, URB1, URB2, WDR12
Column: mmc4.xlsx-Table_S3B_corr_ribosome-Table_S3B_Correlation_coefficients_between_mRNA_and_protein_ratios_for_ribosomal_genes_Related_to_Figure_S3
Caption: factors among iPSCs, ESCs, and HDFs were 0.69 or higher (Figures 1D, S3 and **Table S3**)  Table S3. Correlation coefficients between mRNA and protein ratios, related to Figures 1D and S3

Genes (68): AAR2, AKAP17A, ARL6IP4, ARMC10, BCAS2, CWC22, DDX42, DHX15, DHX16, DHX38, DNAJC8, ISY1, KHSRP, PHF5A, PNISR, PRPF18, PRPF3, PRPF38A, PRPF38B, PRPF4, PRPF8, RBM17, RBM22, RBM23, RBM39, RBPMS, RTCB, SCAF1, SCAF11, SCAF4, SF1, SF3A1, SF3A2, SF3A3, SF3B1, SF3B2, SF3B3, SF3B4, SF3B5, SF3B6, SFPQ, SFSWAP, SLU7, SMNDC1, SNRNP40, SREK1, SRRM2, SRSF1, SRSF10, SRSF11, SRSF2, SRSF3, SRSF4, SRSF5, SRSF6, SRSF7, SRSF9, SUGP1, SUGP2, SYF2, TRA2B, TSEN34, U2AF2, WBP11, WTAP, XAB2, YTHDC1, ZRANB2
Column: mmc4.xlsx-Table_S3C_corr_spliceosome-Table_S3C_Correlation_coefficients_between_mRNA_and_protein_ratios_for_spliceosome-related_genes_Related_to_Figure_S3
Caption: factors among iPSCs, ESCs, and HDFs were 0.69 or higher (Figures 1D, S3 and **Table S3**)  Table S3. Correlation coefficients between mRNA and protein ratios, related to Figures 1D and S3

Genes (1152): AARS1, AARS2, AATF, ABCF1, ABT1, ACAA2, ACIN1, ACTN1, ACTN4, ADAD2, ADAR, ADD1, ADK, AFF2, AGFG1, AGO1, AGO2, AHNAK, AIMP1, AKAP1, AKAP17A, AKAP8, AKAP8L, ALDH18A1, ALDH6A1, ALDOA, ALG13, ALKBH5, ALYREF, ANGEL2, ANKHD1, ANKRD17, ANP32A, ANXA11, ANXA2, ANXA7, APEH, APEX1, API5, APOBEC3B, APOBEC3C, APTX, AQR, ARB2A, ARCN1, ARF1, ARHGEF1, ARL6IP4, ASCC3, ASS1, ATP5F1A, ATP5F1C, ATXN2, ATXN2L, AUH, BAG4, BAZ2A, BCCIP, BCLAF1, BMS1, BOP1, BRIX1, BST2, BTF3, BUD13, BYSL, BZW1, C11orf68, C1D, C1QBP, C1orf35, CACTIN, CALR, CANX, CAPRIN1, CARHSP1, CARS1, CASC3, CAST, CCAR1, CCAR2, CCDC124, CCDC137, CCDC47, CCDC59, CCDC86, CCDC9, CCT3, CCT4, CCT5, CCT6A, CDC40, CDC42EP4, CDC5L, CDK11B, CDK13, CDK9, CEBPZ, CELF1, CELF2, CFAP20, CHCHD1, CHD2, CHD3, CHERP, CHLSN, CHTOP, CIRBP, CISD2, CKAP4, CLK3, CLNS1A, CLTC, CLUH, CMSS1, CNBP, CNOT1, CNOT4, COA6, COIL, COL14A1, COPS5, CORO1A, CPNE3, CPSF1, CPSF2, CPSF3, CPSF4, CPSF6, CPSF7, CRKL, CRNKL1, CRYZ, CS, CSDE1, CSRP1, CSTB, CSTF1, CSTF2, CSTF2T, CSTF3, CTNNA1, CWC15, CWC22, CYFIP1, CYFIP2, DAP3, DARS1, DARS2, DAZAP1, DBR1, DCAF13, DCD, DCN, DCP1A, DCP1B, DCP2, DCPS, DDX1, DDX10, DDX17, DDX18, DDX19A, DDX19B, DDX20, DDX21, DDX23, DDX24, DDX27, DDX28, DDX31, DDX39A, DDX39B, DDX3X, DDX41, DDX42, DDX43, DDX46, DDX47, DDX49, DDX5, DDX50, DDX51, DDX52, DDX54, DDX55, DDX56, DDX6, DEK, DENR, DGCR8, DHFR, DHX15, DHX16, DHX29, DHX30, DHX33, DHX35, DHX36, DHX37, DHX38, DHX40, DHX57, DHX8, DHX9, DIAPH1, DICER1, DIDO1, DIMT1, DIS3L2, DKC1, DNA2, DNAJC2, DNAJC21, DNM1, DNTTIP2, DRG2, DROSHA, DSP, DUS2, DUS3L, DUT, DYNC1H1, DYNC1LI1, DZIP3, EBNA1BP2, EDC3, EDF1, EEF1A1, EEF1A2, EEF1B2, EEF1D, EEF2, EEF2K, EEFSEC, EFTUD2, EIF1, EIF1AX, EIF1B, EIF2A, EIF2AK2, EIF2AK4, EIF2B1, EIF2B2, EIF2B3, EIF2B4, EIF2B5, EIF2D, EIF2S1, EIF2S2, EIF2S3, EIF3A, EIF3B, EIF3C, EIF3D, EIF3E, EIF3F, EIF3G, EIF3H, EIF3I, EIF3J, EIF3K, EIF3L, EIF3M, EIF4A1, EIF4A2, EIF4A3, EIF4B, EIF4E, EIF4E2, EIF4G1, EIF4G2, EIF4G3, EIF4H, EIF5, EIF5A, EIF5B, ELAC2, ELAVL1, ELP1, ELP5, EMG1, ENO1, EPPK1, EPRS1, ERAL1, ERH, ERI1, ERI3, ESF1, ESRP1, ESRP2, ETF1, EWSR1, EXOSC1, EXOSC10, EXOSC2, EXOSC3, EXOSC4, EXOSC6, EXOSC7, EXOSC8, EXOSC9, EZR, FAM120A, FAM50A, FARS2, FARSA, FASN, FASTKD1, FASTKD2, FASTKD5, FBL, FCF1, FDPS, FIP1L1, FKBP3, FKBP4, FLNA, FLNB, FLYWCH2, FMR1, FNDC3A, FNDC3B, FRG1, FSAF1, FSCN1, FTSJ3, FUBP1, FUBP3, FUS, FXR1, FXR2, FYTTD1, G3BP1, G3BP2, GANAB, GAR1, GDI2, GEMIN5, GFM1, GFM2, GLRX3, GNL2, GNL3, GNL3L, GOLGB1, GOT2, GPATCH1, GPATCH4, GPATCH8, GPKOW, GRB2, GRN, GRWD1, GSPT1, GSPT2, GTF2E2, GTF2F1, GTPBP1, GTPBP10, H1-0, H1-10, H1-2, H1-3, H1-4, H1-5, HABP4, HADHB, HARS2, HDAC2, HDGF, HDLBP, HEATR1, HEATR6, HELZ, HERC5, HEXIM1, HLTF, HMGB1, HMGB2, HMGB3, HMGN2, HMGN5, HNRNPA0, HNRNPA1, HNRNPA2B1, HNRNPA3, HNRNPAB, HNRNPC, HNRNPD, HNRNPDL, HNRNPF, HNRNPH1, HNRNPH2, HNRNPH3, HNRNPK, HNRNPL, HNRNPLL, HNRNPM, HNRNPR, HNRNPU, HNRNPUL1, HNRNPUL2, HSD17B10, HSP90AA1, HSP90AB1, HSP90B1, HSPA8, HSPA9, HSPB1, HSPD1, HSPE1, HTATSF1, HUWE1, IBA57, IFI16, IFIT3, IFIT5, IGF2BP1, IGF2BP2, IGF2BP3, ILF2, ILF3, IMMT, IMP3, IMP4, IPO5, ISG20L2, ISY1, JMJD6, JUN, KARS1, KCTD12, KDM1A, KHDRBS1, KHDRBS3, KHSRP, KIF1C, KNOP1, KPNA2, KPNB1, KRI1, KRR1, KRT18, KTN1, KYAT3, L1TD1, LACTB2, LARP1, LARP1B, LARP4, LARP4B, LARP7, LAS1L, LBR, LGALS1, LGALS3, LIN28A, LIN28B, LLPH, LONP1, LRP1, LRPPRC, LRRC47, LRRC59, LRRFIP1, LSM1, LSM14A, LSM14B, LSM2, LSM3, LSM4, LSM6, LSM7, LSM8, LTA4H, LUC7L, LUC7L2, LUC7L3, LYAR, MACF1, MAK16, MANF, MAP4, MAPRE1, MARK2, MATR3, MAZ, MCAT, MCRS1, MDH2, MECP2, MEPCE, METAP2, METTL14, METTL16, METTL3, MEX3A, MFAP1, MKI67, MKRN2, MOV10, MPHOSPH10, MRM3, MRPL1, MRPL10, MRPL11, MRPL12, MRPL13, MRPL14, MRPL15, MRPL16, MRPL18, MRPL2, MRPL20, MRPL21, MRPL22, MRPL23, MRPL27, MRPL28, MRPL3, MRPL32, MRPL37, MRPL39, MRPL4, MRPL40, MRPL41, MRPL43, MRPL44, MRPL45, MRPL54, MRPL58, MRPL9, MRPS11, MRPS12, MRPS14, MRPS15, MRPS18A, MRPS18C, MRPS21, MRPS23, MRPS24, MRPS26, MRPS27, MRPS28, MRPS30, MRPS31, MRPS35, MRPS5, MRPS6, MRPS7, MRPS9, MRTO4, MSI1, MSI2, MSN, MTDH, MTERF4, MTIF2, MTIF3, MTO1, MTPAP, MYBBP1A, MYEF2, MYH10, MYH9, MYO18A, MYO5A, N4BP1, NAA15, NAF1, NAP1L1, NAP1L4, NAT10, NCBP1, NCBP2, NCBP3, NCOA5, NDUFV3, NELFCD, NELFE, NEMF, NFX1, NGDN, NGRN, NHP2, NIFK, NIP7, NKAP, NKRF, NMD3, NME1, NOA1, NOC2L, NOC3L, NOC4L, NOCT, NOL10, NOL11, NOL6, NOL7, NOL8, NOLC1, NOM1, NONO, NOP10, NOP14, NOP16, NOP2, NOP56, NOP58, NOP9, NOSIP, NOVA1, NOVA2, NPM1, NPM3, NQO1, NSA2, NSUN2, NSUN5, NSUN6, NTPCR, NUCKS1, NUCLEOLIN, NUDT1, NUDT16, NUDT21, NUDT4, NUDT5, NUFIP2, NUP98, NUSAP1, NVL, NXF1, NYNRIN, OTUD4, P4HB, PA2G4, PABPC1, PABPC4, PAN3, PARK7, PARN, PARP1, PATL1, PCBP1, PCBP2, PCF11, PCID2, PDAP1, PDCD11, PDIA3, PDIA4, PEBP1, PEF1, PELP1, PES1, PFN1, PHF5A, PHF6, PIN4, PINX1, PKM, PKN2, PLEC, PNISR, PNN, PNO1, PNPT1, POLDIP3, POLR1G, POLR2A, POLR2B, POLR2G, POLRMT, POP1, POP4, POP5, POP7, POU5F1, PPAN, PPHLN1, PPIA, PPIB, PPIE, PPIG, PPIL4, PPP1CC, PPP1R10, PPP1R8, PRDX1, PRKDC, PRKRA, PRMT1, PRP4K, PRPF3, PRPF31, PRPF38A, PRPF38B, PRPF4, PRPF40A, PRPF6, PRPF8, PRRC2A, PRRC2B, PRRC2C, PSIP1, PSMA1, PSMA6, PSMC1, PSMD4, PSPC1, PTBP1, PTBP2, PTBP3, PTCD1, PTCD2, PTCD3, PTPN1, PUF60, PUM1, PUM2, PUM3, PURA, PURB, PUS1, PUS7, PWP2, QKI, R3HDM1, RAD51AP1, RAE1, RALY, RAN, RANGAP1, RARS2, RAVER1, RAVER2, RBBP6, RBFOX2, RBM10, RBM12, RBM12B, RBM14, RBM15, RBM15B, RBM19, RBM22, RBM25, RBM26, RBM27, RBM28, RBM3, RBM34, RBM38, RBM39, RBM4, RBM42, RBM45, RBM47, RBM4B, RBM5, RBM6, RBM7, RBM8A, RBMS1, RBMS2, RBMX, RBMX2, RBPMS, RBPMS2, RCC2, RDX, REXO4, RFTN1, RIGI, RNF20, RNF40, RNMT, RNPS1, RO60, ROCK2, RPF1, RPF2, RPL10A, RPL11, RPL12, RPL13, RPL13A, RPL14, RPL15, RPL17, RPL18, RPL18A, RPL19, RPL21, RPL22, RPL22L1, RPL23, RPL23A, RPL24, RPL26, RPL26L1, RPL27, RPL27A, RPL28, RPL29, RPL3, RPL30, RPL31, RPL32, RPL34, RPL35, RPL35A, RPL36, RPL36A, RPL37A, RPL38, RPL4, RPL5, RPL6, RPL7, RPL7A, RPL7L1, RPL8, RPLP0, RPN1, RPP14, RPP25, RPP25L, RPP30, RPP38, RPP40, RPS10, RPS11, RPS12, RPS13, RPS14, RPS15, RPS15A, RPS16, RPS17, RPS18, RPS19, RPS19BP1, RPS2, RPS20, RPS21, RPS23, RPS24, RPS25, RPS26, RPS27, RPS27A, RPS27L, RPS28, RPS3, RPS3A, RPS4X, RPS5, RPS6, RPS7, RPS8, RPS9, RPUSD2, RRBP1, RRP1, RRP12, RRP1B, RRP36, RRP7A, RRP8, RRP9, RRS1, RSL1D1, RSRC2, RTCA, RTCB, RTF1, RTN4, S100A16, S100A4, SAFB, SAFB2, SAMHD1, SAP18, SARNP, SARS2, SART1, SART3, SBDS, SCAF11, SCAF8, SEC23IP, SEC61B, SEC63, SECISBP2, SELENOH, SERBP1, SERPINH1, SF1, SF3A1, SF3A2, SF3A3, SF3B1, SF3B2, SF3B3, SF3B4, SF3B5, SF3B6, SFPQ, SHMT1, SHMT2, SIDT2, SLC16A3, SLC25A11, SLC25A5, SLC3A2, SLC4A1AP, SLIRP, SLTM, SLU7, SMC1A, SMG1, SMG5, SMG6, SMG7, SMNDC1, SND1, SNIP1, SNRNP200, SNRNP40, SNRNP70, SNRPA, SNRPA1, SNRPB2, SNRPC, SNRPD1, SNRPD2, SNRPD3, SNRPF, SNTB2, SNU13, SNUPN, SNW1, SON, SOX2, SPATS2, SPATS2L, SPEN, SPOUT1, SPTBN1, SRA1, SRBD1, SREK1, SRFBP1, SRP14, SRP19, SRP54, SRP68, SRP72, SRP9, SRPK1, SRPK2, SRRM1, SRRM2, SRRT, SRSF1, SRSF10, SRSF11, SRSF12, SRSF2, SRSF3, SRSF4, SRSF5, SRSF6, SRSF7, SRSF9, SSB, SSBP1, SSRP1, STAT3, STAU1, STAU2, STIP1, STRAP, STRBP, STXBP1, SUB1, SUCLG1, SUGP1, SUGP2, SUMO1, SUMO2, SUPT5H, SUPT6H, SUPV3L1, SURF6, SYF2, SYNCRIP, SYNE1, TAF15, TARBP2, TARDBP, TASOR, TBCA, TBL2, TBL3, TCERG1, TCF20, TCOF1, TCP1, TDRD3, TENT4B, TES, TFAM, TFB1M, TFB2M, TFRC, THOC2, THOC5, THRAP3, THUMPD1, TIA1, TIAL1, TMSB4X, TNPO1, TNRC6B, TNS1, TOE1, TOP1, TOP2A, TPD52L2, TPR, TPT1, TRA2A, TRA2B, TRAP1, TRIM25, TRIM28, TRIM32, TRIM56, TRIM71, TRIP6, TRMT1, TRMT1L, TRMT2A, TRMT6, TRNT1, TRUB2, TSFM, TSLIG3A, TSLIG3B, TSN, TSNAX, TSR1, TST, TUBB4B, TUFM, TUT1, TUT4, TUT7, TWF2, TXN, TYMS, U2AF2, U2SURP, UBA1, UBAP2, UBAP2L, UBE2I, UBE2L3, UBE2N, UBE2O, UBFD1, UBTF, UCHL5, UPF1, UPF3B, URB1, USO1, USP10, USP36, UTP11, UTP14A, UTP15, UTP18, UTP20, UTP3, UTP6, VCP, VIM, VIRMA, WBP11, WBP4, WDR3, WDR33, WDR36, WDR43, WDR46, WDR6, WDR75, XIRP1, XPO5, XPOT, XRCC5, XRCC6, XRN1, XRN2, YARS1, YARS2, YBX1, YBX3, YLPM1, YRDC, YTHDC1, YTHDC2, YTHDF1, YTHDF2, YTHDF3, YWHAE, YWHAG, YWHAZ, YY1, ZC3H11A, ZC3H13, ZC3H14, ZC3H15, ZC3H18, ZC3H4, ZC3H7A, ZC3H7B, ZC3HAV1, ZCCHC17, ZCCHC3, ZCCHC8, ZCCHC9, ZCRB1, ZFR, ZNF106, ZNF207, ZNF326, ZNF346, ZNF579, ZNF598, ZNF622, ZNF638, ZNF768, ZRANB2, ZYX
Column: mmc5.xlsx-ST4_RNAbindingProteins-Unnamed_4
Caption: that some RNA-binding proteins are posttranscriptionally regulated in iPSCs/ESCs only at the protein level (**Table S4**)  Table S4. Quantified mRNA and protein list of RNA-binding genes observed in this study, related to Figure 1

Genes (115): BMS1, BOP1, BRIX1, CMSS1, DIS3, EMG1, EXOSC2, EXOSC3, EXOSC4, EXOSC5, EXOSC7, EXOSC8, FAU, LAS1L, LRRC59, MRTO4, NIP7, NMD3, NSA2, RIOX1, RPF1, RPF2, RPL10A, RPL11, RPL12, RPL13, RPL13A, RPL14, RPL15, RPL17, RPL18, RPL18A, RPL19, RPL21, RPL22, RPL22L1, RPL23, RPL23A, RPL24, RPL26, RPL27, RPL27A, RPL28, RPL29, RPL3, RPL30, RPL31, RPL32, RPL34, RPL35, RPL35A, RPL36, RPL36A, RPL36AL, RPL37A, RPL38, RPL4, RPL5, RPL6, RPL7, RPL7A, RPL7L1, RPL8, RPLP0, RPLP1, RPLP2, RPS10, RPS11, RPS12, RPS13, RPS14, RPS15, RPS15A, RPS16, RPS17, RPS18, RPS19, RPS19BP1, RPS2, RPS20, RPS21, RPS23, RPS24, RPS25, RPS26, RPS27, RPS27A, RPS27L, RPS28, RPS29, RPS3, RPS3A, RPS4X, RPS5, RPS6, RPS6KA1, RPS6KA3, RPS7, RPS8, RPS9, RRBP1, RRP1, RRP15, RRP1B, RRP36, RRP7A, RRP8, RRS1, RSL1D1, RSL24D1, SBDS, UBA52, URB1, URB2, WDR12
Column: mmc3.xlsx-Table_S2B_corr_ribosome-Table_S2B_Correlation_coefficients_between_mRNA_and_protein_for_ribosomal_genes_using_normalized_quantification_values_Related_to_Figure_S2
Caption: the normalized quantitative values of mRNAs and proteins for each cell line (Figure S2, **Table S2**)  Table S2. Correlation coefficients between mRNA and protein using normalized quantification values, related to Figures 1 and S2

Genes (65): AAR2, AKAP17A, ARL6IP4, ARMC10, BCAS2, CWC22, DDX42, DHX15, DHX16, DHX38, DNAJC8, ESRP1, ISY1, KHSRP, PHF5A, PNISR, PRPF18, PRPF3, PRPF38A, PRPF38B, PRPF4, PRPF8, RBM17, RBM22, RBM39, RBPMS2, RTCB, SCAF1, SCAF11, SCAF4, SF1, SF3A1, SF3A2, SF3A3, SF3B1, SF3B2, SF3B3, SF3B4, SF3B5, SF3B6, SFPQ, SFSWAP, SMNDC1, SNRNP40, SREK1, SRRM2, SRSF1, SRSF10, SRSF11, SRSF2, SRSF3, SRSF4, SRSF5, SRSF6, SRSF7, SRSF9, SUGP1, SUGP2, TRA2B, U2AF2, WBP11, WTAP, XAB2, YTHDC1, ZRANB2
Column: mmc3.xlsx-Table_S2C_corr_spliceosome-Table_S2C_Correlation_coefficients_between_mRNA_and_protein_for_spliceosome-related_genes_using_normalized_quantification_values_Related_to_Figure_S2

Paper: PMC9097716
